Source: Rummagene, which extracts columns of genes from supplementary tables. Genes are given as human symbols even where the study used another organism, and not in the table's order.

Genes (25): AQP8, ARHGAP33, ASIC2, AVPR1B, CACNA1F, CALCA, CLDN9, CYP2A7, CYP4A11, EFNA2, ELAVL2, GNRH2, GSTM5, HTR7, MRPL3, NDUFAB1, NR5A1, P2RX6, PRB4, PRH1, SLC6A7, SNX29, TGM4, TUB, ZIC2
Column: 1752-0509-6-38.nxml--Symbol
Caption: we extracted the largest 25 hub genes with more than 20 connections. In Table **4**  Top 25 hub genes with a degree (deg) larger than 20 found in the B-cell lymphoma gene regulatory network - genes are described by their Entrez gene id, gene symbol, and, if available, one selected annotation term from GO (category Biological Process), bc refers to the betweenness centrality and the number in brackets to its rank with respect to the bc valuesCACNA1FGSTM5TUBCLDN9HTR7CYP4A11CALCAZIC2ELAVL2CYP2A7PRH1NR5A1MRPL3SNX29SLC6A7ARHGAP33ACCN1EFNA2TGM4AQP8P2RX6GNRH2PRB4NDUFAB1AVPR1B

Paper: PMC3476434
